Gene lists read by software from the paper's tables and supplementary files (Rummagene). Names were converted to human gene symbols, whatever the organism studied; row order is not kept.

Genes (6): CNGA3 CNGB1 CNGB3 PDE6A RHO RPGRIP1
Column: srep09965.pdf-1-Unnamed_1

Genes (7): CNGA3 CNGB1 CNGB3 KCNV2 PDE6A RHO RPGRIP1
Column: srep09965-s1.pdf-6-Known_IRD
Caption: Supporting InformationSupplementary Tables S1-S3

Paper: PMC4421863
